Paper: PMC9425108
Gene lists read by software from the paper's tables and supplementary files (Rummagene). Names were converted to human gene symbols, whatever the organism studied; row order is not kept.

Column: 6711629.f4.docx-0-Gene
Caption: Supplementary Table 1: results of univariate Cox regression analysis with P < 0.05  Click here for additional data file
Genes (38): ACVR1B, AIFM2, ALOXE3, AURKA, BMAL1, BNIP3, CBS, CDKN2A, CHMP6, CISD1, CISD2, DDIT3, DNAJB6, EIF2S1, FDFT1, FTL, GABARAPL2, GPT2, HAMP, HIC1, LONP1, MAFG, MAPK14, MT3, NGB, PANX1, PCK2, PIK3CA, PLIN2, RGS4, RIPK1, SIRT1, SLC2A8, SOCS1, SQSTM1, STEAP3, TXNIP, UBC
